Gene lists read by software from the paper's tables and supplementary files (Rummagene). Names were converted to human gene symbols, whatever the organism studied; row order is not kept.

Genes (44): A1BG, ACTB, ACTG1, ALB, AMBP, APCS, APOA1, APOA4, APOH, APOM, ARHGDIA, ATP5F1B, AZGP1, CFB, CFHR1, CFI, CLIC1, CLU, COL3A1, ENO1, FAM3A, FCN3, GC, HPX, HSPA8, HSPD1, KLC2, KNG1, LMNA, PDIA3, PGLYRP2, PRAMEF10, PSME3, RBP4, SERPINA1, SERPINF1, SHBG, SPATA20, STXBP2, TF, TSPYL2, VIM, WDR35, ZNF304
Column: pone.0047476.s003.xlsx-Sheet1-Unnamed_8
Caption: MALDI-TOF/TOF. Additionally, a number of proteins yielded more than two spots in the profiles (**Table S1**)  Identification of differentiated proteins using MALDI-TOF/TOF. (XLSX)  Click here for additional data file

Paper: PMC3485295
